Gene lists read by software from the paper's tables and supplementary files (Rummagene). Names were converted to human gene symbols, whatever the organism studied; row order is not kept.

Genes (12): RAG2, SYT17, PGA5, DEPDC1, TBC1D16, TEX2, GBGT1, PDPK1, CHLSN, GRIN3A, TRIM68, GOSR1
Column: nutrients-11-01265.nxml--CpG_Site

Paper: PMC6628241
